Gene lists read by software from the paper's tables and supplementary files (Rummagene). Names were converted to human gene symbols, whatever the organism studied; row order is not kept.

Genes (51): RAD51D, MSH3, TSC2, PMS2, BARD1, MEN1, RAD50, CTNNA1, MLH1, BRCA1, HRAS, AXIN2, CDK4, TERT, CDH1, APC, FLCN, RET, MUTYH, CASR, NTHL1, ATM, BAP1, CDKN2A, PDGFRA, CHEK2, ALK, BLM, SDHB, WRN, EGFR, CDKN1C, DIS3L2, MSH6, CDKN1B, POLE, CASP8, GATA2, NF1, STK11, POLD1, BRIP1, KIT, NF2, AIP, PALB2, RAD51C, SDHC, PTCH1, MSH2, BRCA2
Column: Table_1.docx-0-Supplementary_Table_1_Variants_of_Uncertain_Significance_Mutation_spectrum_and_frequency
Caption: of the VUS was detected in more than two individuals in this cohort ( **Supplementary Table 1**)  Click here for additional data file

Paper: PMC9361024
